Gene lists read by software from the paper's tables and supplementary files (Rummagene). Names were converted to human gene symbols, whatever the organism studied; row order is not kept.

Genes (5): FTO ALKBH5 MID1 METTL14 METTL3
Column: CPR-55-e13294.nxml--m6A_component
Caption: positive mediator modulating the lncRNA–miRNA interaction by the ceRNA network. Wang et al. found **2**  The interplay between m6A and ncRNA in MSDIDDZFP217 FTOMETTL14OSALKBH5METTL3OPOAFTO

Paper: PMC9528765
